Gene lists read by software from the paper's tables and supplementary files (Rummagene). Names were converted to human gene symbols, whatever the organism studied; row order is not kept.

Genes (7): IL6 CCL2 GAPDH CXCL16 IL10 UBE2D2 CDKN2A
Column: nihpp-2023.12.12.571277v1.nxml--Gene
Caption: used for the hippocampus. A list of forward and reverse primers is shown in **Table 1**  A list of forward and reverse primers used in these studiesP16Ink4αP21Cip1IL-6TNFαMCP1IL-10MIP1αCXCL16GAPDHUBE2D2

Paper: PMC10760014
